Gene lists read by software from the paper's tables and supplementary files (Rummagene). Names were converted to human gene symbols, whatever the organism studied; row order is not kept.

Genes (34): ACKR1 CD1A CDHR1 CLEC2A COL21A1 ESPN FCGRT HHAT HOXC10 HOXC11 HRCT1 IGFL1 IL11RA KRT16 KRT6C KRT72 KRT77 LCE3D LCE3E OASL PI3 S100A7 S100A8 S100A9 SAMD9 SCO2 SOX5 SPATA6 SPRR1B SPRR2B TNFRSF19 TSPAN8 WNT16 ZSCAN31
Column: Table2.XLSX-common_DEGs-EPGN

Genes (22): ACKR1 CD1A CDHR1 CLEC2A COL21A1 EPGN ESPN HOXC10 HOXC11 IGFL1 KRT16 KRT6C KRT72 KRT77 LCE3D LCE3E OASL PI3 S100A7 S100A8 SOX5 SPRR1B
Column: Table3.XLSX-PPI_module-node1

Genes (22): FCGRT HOXC11 IGFL1 KRT16 KRT6C KRT72 KRT77 LCE3D LCE3E OASL PI3 S100A7 S100A8 S100A9 SAMD9 SCO2 SOX5 SPATA6 SPRR1B SPRR2B TNFRSF19 WNT16
Column: Table3.XLSX-PPI_module-node2

Genes (7): CEBPA CEBPB EP300 GLI1 JUN NFE2L2 SP1
Column: Table6.XLSX-Prediction_analysis-TF

Genes (30): ACKR1 CD1A CDHR1 CLEC2A COL21A1 EPGN ESPN FCGRT HOXC10 HOXC11 IGFL1 KRT16 KRT6C KRT72 KRT77 LCE3D LCE3E OASL PI3 S100A7 S100A8 S100A9 SAMD9 SCO2 SOX5 SPATA6 SPRR1B SPRR2B TNFRSF19 WNT16
Column: Table4.XLSX-Node_topology_analysis-Unnamed_0

Genes (17): CD1A CLEC2A EPGN IGFL1 KRT6C KRT72 KRT77 LCE3D LCE3E OASL PI3 S100A7 S100A8 S100A9 SAMD9 SPRR1B SPRR2B
Column: Table4.XLSX-key_genes-KRT16

Genes (7): ACKR1 CD1A COL21A1 IL11RA KRT16 SCO2 WNT16
Column: Table1.XLSX-KEGG_pathway-geneID

Paper: PMC10907995
